Paper: PMC4627285
Source: Rummagene, which extracts columns of genes from supplementary tables. Genes are given as human symbols even where the study used another organism, and not in the table's order.

Column: oncotarget-06-16963-s002.xlsx-FinalTableInclChIPandSB-Unnamed_1
Caption: pretreated with Nutlin-3 (Figure 1B). We identified 208 annotated genes, designated as Synergistic Targets (**Suppl. Table 1**)
Genes (186): CYP3A5 PCDHB6 URGCP HIVEP2 ENC1 PHLDB2 PTX3 LRRC4 S100A12 ITGB8 VPS13C ERO1A MARCKS RHOV IGFL1 CSF1 ITGAV SLC7A2 SAT1 HLA-B MXD1 IL1R2 RASSF5 COLEC10 LYN BIK EBI3 SLMAP RAB24 DENND4B SOD2 ISG20 ADRA2A HMOX1 EHD1 SPSB1 ITGB6 CCL20 CCL22 BTN2A2 CRISPLD2 TRIM25 ADORA2A HLA-G C6orf132 ZFAND6 CDH1 HLA-E IRF1 MCL1 ATP6V1C2 TRAF1 SERPINB8 IFNGR1 NKX3-1 DENND4A STEAP4 SMAD3 TTC9 EHF SYTL2 CAB39 ABTB2 HMGCS1 TRIM22 DUSP10 B4GALT5 GPR158 SLFN5 SERPINA3 ICAM1 STX11 SDR16C5 CFB GBP3 RCAN1 BTN3A3 ADAM17 DAPP1 LPAR6 BCL2A1 APOL2 ARHGAP31 B4GALT1 SRSF4 CXCL8 FAM107B ALCAM CLDN1 UBE2H TNFAIP8 DTX2 CX3CL1 RND1 WNT4 SDCBP2 NCEH1 BIRC3 UVRAG ATF3 TRIM69 CD44 VASH2 KSR1 KLF4 PLAUR STAT1 GFPT2 LAMC2 CXCL11 MREG LAMA3 ITGA2 MICAL2 GBP1 KIAA1217 SPAG9 S100A7 MAP4 IL6 MMAA GBP2 KLF6 BPGM ADGRE2 FNBP4 NPTX1 LCN2 PTAFR SQOR ATP2B4 PELI1 REV1 HELZ2 PIGA NAV2 EXT1 S100A9 BBC3 EGFR HLA-F LAMP3 NAMPT BCL2L11 S100A3 CYP1B1 CFLAR PIK3CD IL15 RBM25 ZC3H12C MTMR1 TRIB2 PSEN1 S100A8 TUBB2A MYO10 RIGI IFIH1 AQP3 IRAK2 RHCG WSB1 SBSN ANO3 PBX4 RAB7B PLAU JAK1 OSMR QPCT PIK3R3 MR1 RAB11FIP1 SLC16A1 SLC12A7 CD47 TNFAIP2 SGPP2 NFKB2 ZNF451 ACTN4 NEDD9 LDLR DUSP5 SMURF1

Column: oncotarget-06-16963-s002.xlsx-Sheet1-Unnamed_1
Caption: pretreated with Nutlin-3 (Figure 1B). We identified 208 annotated genes, designated as Synergistic Targets (**Suppl. Table 1**)
Genes (68): MICAL2 LDLR CX3CL1 ITGB8 HMGCS1 GLIPR2 BIRC3 MTMR1 CXCL11 EBI3 GFPT2 TGFBRAP1 IL6 IFNGR1 RND1 IRF1 RHOV BPGM IRAK2 RIGI STAT1 SDCBP2 CSF1 LPAR6 ISG20 ITGAV LAMC1 IFIH1 MXD1 LYN DENND4A PHLDB2 SGPP2 RAB24 BCL2A1 ICAM1 MPPED1 CD47 SYTL2 TRIB2 PIK3R3 BBC3 PTAFR OSMR CFB SERPINA3 IL15 LCN2 ADRA2A SOD2 AKIP1 ATP6V1C2 NFKB2 NPTX1 DUSP10 APOL2 SAT1 CCL20 NAMPT HLA-B EHF SLC16A1 KLF6 UBD EHD1 PTX3 PIK3CD IL1R2
